Paper: PMC4591251
Gene lists read by software from the paper's tables and supplementary files (Rummagene). Names were converted to human gene symbols, whatever the organism studied; row order is not kept.

Column: v1.xml-Table_1-Gene
Genes (13): GAPDH, RGS10, RGS12, RGS17, RGS19, RGS2, RGS20, RGS3, RGS4, RGS5, RGS7, RGS8, RGS9

Column: v1.xml-Table_2-Gene; v1.xml-Table_3-Gene
Genes (12): RGS10, RGS12, RGS17, RGS19, RGS2, RGS20, RGS3, RGS4, RGS5, RGS7, RGS8, RGS9
